Paper: PMC7554216
Gene lists read by software from the paper's tables and supplementary files (Rummagene). Names were converted to human gene symbols, whatever the organism studied; row order is not kept.

Column: main.nxml--Gene
Caption: cell cycle since a number of cell cycle proteins were differentially expressed (Scheme 1; **Table 2**)  Differential cell cycle related proteins in HepG2PRDX6−/- cellsTYMSRRM2CDKN2A;CDKN2BCKS1BCDK4CDK5RAP1TOP2ACETN2LIG1CDK1MCM2MCM3MCM4MCM5MCM6MCM7PCNARPA1MCMBPRFC1RFC2RFC3MSH2MSH6SKP1SFNCUL5CDKN1B
Genes (27): SFN MCM4 TOP2A CUL5 CDK4 PCNA CETN2 SKP1 RPA1 RRM2 MCMBP MCM6 MCM3 MSH6 CDKN1B RFC3 MSH2 RFC2 CKS1B LIG1 MCM2 MCM7 MCM5 CDK5RAP1 CDK1 RFC1 TYMS

Column: mmc2.xlsx-Upstream_regulator-Upstream_Regulator
Caption: Multimedia component 2
Genes (374): BAG2 ITGA3 TRAP1 H1-1 EPO C9 RRP1B GDNF APP MEOX2 SEMA7A SREBF2 BPI MAPT CTNNAL1 HRAS PKM ELOVL2 WT1 HSPBP1 CDC42BPB PDE4A ESR1 SIRT2 PPARG KITLG ALDH1A1 ITGAV CARM1 YY1 GSTT1 RAB1B BRD7 LMNB1 IRF2 LIN28A EGF CD40LG PKIA G6PD HNRNPA2B1 CSF1 NR5A2 CRLF1 FLT1 DPH1 CTSD SNAI1 IGF1 LAMB2 ALOX15 MACROH2A1 COL1A1 HSD17B13 FGB RPS11 PAX3 MYADM NIBAN2 GCG SLC52A1 CELA1 EGFR SETX HGF ANGPT2 TCL1A BRD4 NCF1 PRKCI ESRRA SMTNL1 PPARD COMMD1 FGF2 FGFR2 PAK2 CFL1 DYSF PRKCB NSUN6 NFE2L2 MAT1A CDR2 CDKN1A RANBP2 NTN1 STAT6 E2F1 PLIN5 GCK RB1 PAX5 MFSD2A ELP2 ABL2 H1-2 CHMP3 COL6A1 HMGA1 STK11 CETP BDNF VEGFA CHCHD5 LIPE PROC NKX2-8 CTNNB1 NOS3 PDX1 RAB9A SGPP2 PTEN IGF1R BRD2 PLN IL4 SH3TC2 ADORA2A ID1 F2 HIF1A SREBF1 COL5A1 PPARGC1A PML ATF4 DDIT3 DNAH8 SMYD1 NFYA KDM8 KDM5A IPMK MYC ITGB3 ARFGEF2 PRL CEBPB INSR CXCL12 TERT AHCY TSLP ATP2A1 HSP90AA1 NR1I3 RPTOR ETF1 SIRT1 TLN2 EIF4E IFNG E2F5 FILIP1 RPL12 WWTR1 NRIP1 SMPD3 COL3A1 MLXIPL HSPA5 CTSA SYVN1 GHRH CLIP1 CCND1 ERN2 SOD1 ESRRG SPP1 APOE DNAJC24 HNF4A RIPK2 IKBKB FERMT2 FN1 DOT1L EGFL7 FBXO32 SRSF1 CEBPA HOXD10 COL18A1 CHUK CST5 INS RPL35A CNP YAP1 ERG KRAS FMR1 SP1 CYP19A1 ERBB3 RHO PLIN1 ATM NCOA3 CTCFL PLPP3 PTP4A3 ANK2 CIDEC RXRG LAMP2 EIF2B2 CREB1 KRT5 GPR4 RPRD1A CLPP SSPN PRKAA2 MTOR H2AZ1 SERPINB7 S100P INSIG1 SERPINE1 NDST2 NRG1 NOX4 CYP2J2 ATG5 LIF MMP12 PHIP TGFA FA2H PPARGC1B RPLP2 RPS15 BMPR2 P4HB ANTXR1 MGP TNF SRF FGF1 HSPB6 IL20RA TSC1 RPS5 NR0B2 PTP4A1 ESRRB SELENOH NPC1 LONP1 RPS12 PSEN1 ARNT HSF1 FLNA MAF1 MAPK15 EIF2AK4 P2RY2 PKP2 NR2F1 RBM17 ERBB2 NLRP2 LCK GYS2 TFAM RICTOR NR1I2 PGR IL3 AZGP1 CD5 PSMD10 INSIG2 ZBTB20 FICD CLCN5 FOXA3 PMM2 ATG7 FOXO1 SMARCC2 IGF2 SCAP MKNK1 PRKCA HOXA10 NOS2 RPS18 DGKE CALCA S1PR2 HDAC5 TXNDC5 CD44 CCDC3 MAP4K4 DPH2 SPARC THBS4 KDM6B HSPB3 NR4A1 OSM PDK4 CAV1 NCAM1 PPARA CSN2 RNF139 LPIN1 RET WFDC1 TP53 FCGRT CREBZF IKBKE CTSG PNPLA2 TGFB1 OGA XRN2 RXRB XBP1 RTN4 FOXA2 UCP1 ATIC VPS26B LAMTOR1 CD38 ZBED1 NAP1L1 PACS1 TAT DLST RGCC DRP2 ZBTB7A MYCN SFPQ FUT8 SPZ1 ACVRL1 PTGER1 ZDHHC7 HSF2 ATMIN PJA1 IL15 SENP6 TOP2B MMP2 NFKBIA SF1 ING1 UBA2 SLC4A5 IL2 PRDX4 UCP2 ERN1 PSME3 TXNIP MBD2 VHL PEX5L PIK3CA RILP GLS

Column: mmc1.xlsx-Significant-Gene_names
Caption: Multimedia component 1
Genes (366): CRK LAD1 DDI2 TXNDC5 DDAH2 ZYX ALDOC MRPS14 SCAF8 ELOC MYH10 DUT CKAP4 HDAC2 FBXO2 HSD17B12 EIF4G1 VIL1 CSRP1 RPS23 ALDH6A1 SLC30A1 P3H1 RFC3 CTTN AKR1C2 ADPGK FADS2 TOMM34 EIF2AK2 CENPV DHCR24 STRAP NEU1 FAM169A NDUFAF4 POR ACADM TPR ERLIN2 NENF CBX5 ENPP1 ICAM1 CYP51A1 DUSP9 CAPN7 TF MCMBP RFC2 PSME3IP1 ABCB1 PRAG1 APOL2 NASP PCK2 METAP2 RFC1 PRXL2A AHSG PWP2 PDXP SDF4 LMNA GLRX SCP2 DNAJC7 NIF3L1 PRDX6 LPCAT1 MSH2 TOP2A HSPBP1 JAG1 GPT2 MCM6 PPP6R2 RRP12 FKBP10 NUP93 CUL5 ECHS1 TAGLN2 HSD17B8 PRDX5 UBAP2L FDFT1 FN1 NIT1 PRDX3 SUMO2 COTL1 LUC7L3 SH3GL1 PPP2R1A GRSF1 CD2BP2 ZNF428 SLC2A1 SLC7A5 UQCRC1 SMC2 TRMT6 CTH JPT1 FTCD RABL3 SLC38A2 UFM1 AFP CARS1 DHRS2 CGREF1 HPD FASN TMEM214 CDKN1B GTF2I MKI67 STAMBP IDH1 ACADSB NDUFA13 KPNA2 HSD17B4 HBS1L PECR CKB SERPINH1 ZMYND8 SLC1A4 ITPA RIF1 CDS2 RRM2 PURA CTSA WDR4 PGD MCM2 MCM4 CHMP4A ATOX1 CDK4 PRKCSH OGT GAPVD1 CKS1B PLEC PDHX SUMO1 MAPRE2 ABCD3 TMEM43 HDLBP UTRN APRT STIP1 ACOT13 SSRP1 PSMF1 PEG10 SDC1 PHB1 EHHADH LMNB2 C3 DNMT1 CORO1B LGALS1 TPT1 ATL2 SORBS1 P4HA2 HK2 NT5E GLG1 ITGA2 SPP1 RPS27 HDHD3 UBE2Z BKGD IBA57 MTTP LAMB1 NT5C2 PTK7 UAP1 RPA1 CTNNA1 EIF4A2 GLUL TBCB ARRB1 UBA6 COASY NAGPA DYNC1LI2 CDK1 TKFC MAP4K4 ATXN2 LDHA SPATA20 TAGLN BAG6 GAA CISD2 ASPSCR1 SULT2A1 OAT DDX5 NHP2 TXLNA TST RCN1 ACSS1 OGDH PAPSS1 RRM1 SORT1 ZRANB2 DLAT VSNL1 YTHDF2 CTSD HMGCS1 UTP3 CBR4 CLUH ADNP SEH1L TBL1XR1 PDIA6 SON USP10 DDAH1 H4C1 POLR1G GINS3 PTGR1 SKP1 ISOC2 LMNB1 DHRS4 AHNAK GSK3A SLC43A1 RBP1 SQSTM1 MAN2B1 PFKL PDXDC1 HAT1 YTHDC1 NGFR RPRD1B TYMS ZNF326 OCLN PC CAPRIN1 KYNU SLC39A14 SUPT16H PHGDH STT3B TPX2 EHD1 TRIM24 PLOD2 CYB5A PLK1 NADK2 RELA ZNF622 ACOX1 APOA1 TFRC MAGED1 MIPEP IGSF1 EPB41L2 STAU1 CALD1 GOLGB1 G3BP2 CSDE1 HSPA5 GPC3 TRIP13 LIG1 CRIP2 GATD3 SEC23IP SF3B1 RPL17 APEX1 GANAB HNRNPUL2 SDHB MCM3 RPL36 HSPB1 SPC25 FGA CETN2 CLCC1 SFXN1 TFAM NCAPH RBM3 PFDN4 NTMT1 DIP2B PDXK HSD17B2 SFN INSR CAD INF2 ADH5 MSH6 ASRGL1 GLOD4 NDUFS3 TK1 LIN28B COPS7A ERGIC3 HCCS ELOB CPNE3 SRC SNTB1 BCL2L1 COMT ATP5ME FABP1 ZCCHC3 DSTN CDK5RAP1 PPME1 FMO5 MCM7 HM13 LDLR PCNA DLST DNAJB1 GSTM3 CTSC ADI1 MAT2A MCM5 MAGED2 ACSL5 HP1BP3 GOT1 NUP188 LMAN2L MGST2 MAT1A DHX29 POLRMT

Column: mmc1.xlsx-Upstream_Regulator-Upstream_Regulator
Caption: Multimedia component 1
Genes (934): RELA MED1 TNFRSF1A PYDC2 ATP1A1 USP15 STK35 SOD1 FOXA1 KDM3A FGF10 F2 CDCA7L MTA1 MBTPS1 CELF1 CEBPB PLSCR1 ZNF148 MGAT3 ABCD1 CD24 AREG FMO3 WDFY2 CYP7A1 RPTOR EIF2AK3 TEAD2 XBP1 PRKCB MYADM PLA2G4A PRL CCND2 NFE2L2 TOB1 NOTCH4 FH ALDH1A1 FGFR4 DLC1 GRID2 SF1 PEX19 PLEKHA1 CLCA2 NR5A2 IGF2 GCG ASB9 S100P NAALADL2 NR3C1 PTGS2 UGCG COL18A1 IKBKB CBX7 TXNIP TGFB1 PKM MPZ PLPP3 ZBTB7A SAP18 NR1H4 CFTR IL11 CIDEC COPS8 MAPK14 ERVW-1 MACROH2A1 PTK2 AHCTF1 WWOX ARHGAP11A YAP1 SMAD1 PRDM1 HOXD3 DNAJC15 SRSF1 PTP4A3 CLU JAK1 HNRNPA2B1 TRIM24 NR2F1 MEDAG FOXO4 FOS MGP CLOCK HDAC1 NT5E LRP1 FHL2 RGCC ZEB1 STK11 NFYB ZBTB2 CREB1 DACH2 MKI67 PRKAG3 IGF1 NOX5 EWSR1 PIK3CA ARNT ARG1 SERTAD2 CLTA PACS2 KDM1A ACTG1 IGFBP1 CDKN2A CASR TCF7L2 S1PR3 ATP7B PMM2 CREB3L1 SMAD2 ORC2 PPARA AMHR2 TNFSF11 CYB5R4 FBXO2 FOXA2 ETS1 IFRD1 ZFAT ORC3 ATG7 PFKFB3 VCAN MYBL2 ADRA1B CHCHD5 TNFRSF11A DDIT3 MMP3 TASP1 SIN3B CCNT1 GSK3A HLX PADI2 PRAME ROCK2 INS KDM5B PLAGL1 SFTPA2 FERMT2 SYCP3 STK25 NDUFA13 GPR4 PNRC1 EN2 RAC2 IL3 CEBPA PIAS1 AGTR2 TSC2 PLAU USF1 MAP1S PML RXRG APOA2 CLCN5 MAPK8 ABCA1 RARRES2 TXN PTGER1 CTNNB1 PRKAR2B CXCR1 ESR2 CTNNBIP1 COL10A1 KAT5 PPARGC1B HNF1B CDR2 MC4R PPARG GPI LOXL2 MMP1 MDK CD40 MITF PTPRT WT1 BRCA1 KLF1 IGK PSEN1 PIK3R2 ACVRL1 TEAD1 TRIM37 KDM5A CYP1A1 SHH ERN2 P2RY2 IGF2BP1 CHI3L1 MYCN ANGPT1 IFI16 TLR9 PFN1 RIPK2 BRPF1 MDGA2 FFAR3 LMNB1 NR1H3 CYP2J2 SCARB1 ACLY CFI TNF MTTP CSK JUND YY1 IFNG NFATC4 BLNK TFEB AIMP2 RPS6KB1 RBM5 PRKCA E2F1 ANGPT2 DHX9 ESRRG MBD4 TNFRSF18 PCYT2 BNIP3L RPS9 FOLR1 NKX2-8 CALCA RHOA HDAC5 CDKN1A MRTFB DDR1 CARM1 ADRA1D GNA15 RETN NPPB LGR5 TRAF2 ATR MMP9 MEF2D JAK2 NRG1 ATIC ACOX1 FOXO3 C9 KIT PPP3CA GSE1 ABLIM1 IL32 CDK3 DST SPZ1 CLTB SMYD1 CCNA2 ETF1 TFRC SP4 INSIG2 NAE1 PDE8A PGR HK2 CFD EP400 PTPN6 C2CD5 IL4 COPS3 CUEDC2 ACTL6A GH2 MYD88 CD28 REL KLF5 TEAD4 MSMB PDX1 KRAS STAT5B CDKN1B TRAF5 NTRK2 CDC7 ID4 IRS2 LDLR CST7 ITSN2 FN1 EIF3E ABRA PRKCI ATF3 APOE RANBP2 IGF1R MST1 TET2 MCM7 MTDH HSF1 POR OSM GSTA1 NUMB EPHX2 NUPR1 TCF3 FDFT1 HMGB1 HES1 PNN FICD H2AZ1 AGPS TFAP4 PIM1 GJA1 CR1 GRP CAMK2N1 PIAS2 IDO1 CYP19A1 NGF CKS1B SMOC2 IL1B SLC52A1 KDM8 PLTP BRD2 GFAP SP2 POMC HSP90AA1 SENP1 AK1 MTBP CTLA4 NCOR1 CETP IFITM3 CBX8 BMI1 NLRP2 OGT EGLN3 XDH E2F4 MAPK1 SH3TC2 GPX1 LEPR MYCL BRD4 SCGB1A1 MYB RASSF10 ETV4 LAMB2 HMGA1 TP53 IRS1 BCL2 IL1A REM2 CD38 NEDD8 CCNE1 MAP2K3 MKNK1 ELF4 MCM3 ID2 MYOC EGR1 PDE1A EGF ROR2 IFNA2 PIN1 ITGB3 NRG4 AKR1B1 AZGP1 INSR STK3 CDK1 EIF3A EPO PAK1 TERT IL18 TRAPPC9 CAB39L RXRA ABLIM3 RAF1 PRKCE ITGA6 PRKG1 MAPKAPK2 EPAS1 RUVBL1 NUBP1 TNFRSF13B NFYC RNF43 CDC37 MAPK9 RBL2 PTEN ITPR2 POU2F1 IL15 RBL1 SMURF2 YWHAG SMARCB1 COPS7B ALDH2 HSD17B13 PTP4A1 FGF7 FABP1 VPS26B KDM4C YBX1 NOS2 MTPN WNT1 PHB1 EN1 NCOA3 ING1 FGF2 MYOD1 TNFSF13B FGF21 SMAD4 MAPKAPK3 ZDHHC7 MFSD2A ATF4 TRPS1 EIF4E E2F6 SRF CIB1 KLF15 TSC1 IREB2 LMNA SPARC IL5 NEDD9 KLF6 RABL6 RORA COPS7A CDK19 GDNF VENTX IL2 IGHMBP2 KLK4 LONP1 SLC13A1 IBTK WWTR1 FGFR2 TMSB4X HOXA9 CAMKK2 IL22 RBBP5 SP110 GTF2I GPBP1 NCEH1 PTPN13 RUNX1 RB1 CDK4 SP3 HELLS RBMS3 GNA14 INHBA NR4A1 TRIP12 MXI1 ABLIM2 SLC6A1 EHD4 CDK2 ST6GAL1 IL6R RNF139 XRCC6 SHC1 SMAD3 IFNB1 PTH MAP2K7 CD44 NEU2 TP63 HRAS DAG1 SPOP SNAI1 HSD11B1 ORC1 ONECUT1 BAX TGFB2 MAT1A EPN3 PIK3R1 SGPL1 HTT BTK FA2H MOS MTOR FLT1 MAX GCK APP FAM3B NOTCH1 TJP2 MNT EHHADH OSGIN1 KLF3 ERBB2 SP1 IL13 TBX2 THRA COL6A1 MRTFA NOTCH2 HSPB1 NOTCH3 NDN RIGI CUL3 TNFSF9 FLT3 MDM2 F3 WWC1 TFAM JUNB LEP SPRY2 REG4 PELP1 SURF1 ACSS2 SLC9A9 PAX5 RELB LCAT NRIP1 TCEAL7 SLC2A4 RARA ETS2 CHEK1 STAT4 NSUN6 ITGAV DLL4 RCE1 MAP3K14 PLA2R1 IKZF1 PTGER2 SREBF2 IL31 COL4A3 HDAC3 INSIG1 ARHGAP31 SMAD7 F7 ADRA1A PTHLH TCF4 PCGF2 AGA EDN3 TRRAP MYC RRP1B PLEKHM1 SRC CCND3 UCP2 MLIP FKBP4 TRPC5 SMARCE1 CAPN2 RAC1 PRKACA AVP FBXW7 BTG3 XPO1 JUN PPARGC1A RPS15 SRI TRIB1 RECK RRAS RBPJ VIP ALDH1A3 BMPR2 EAPP NCOA6 PCM1 HFE NOX4 CDCA2 RUNX2 MAP2K1 MSN ORC6 SOX4 GFI1B CLPTM1L MET ALB PCGF1 GATA1 ALKBH5 RBM17 FAS COL1A1 SH3KBP1 CREBZF SRPK1 IGFBP7 ESR1 HDAC2 CD46 CSF1 ERBB3 FGFR3 HSPA5 HIF1AN NRAS BCL6 CD36 GDF11 MUC1 NR1I2 RND3 AGT PRKAA2 REG1A TNFSF10 E2F2 H1-6 ORC4 MID1 NEFH CFL1 VHL LGALS1 S1PR2 ELOVL5 ST8SIA1 MAP4K4 VDR NDUFAB1 MCM2 KDELR1 ETV5 NAP1L1 E2F3 RFX1 BDNF SGMS2 UCP1 CCL11 POU2AF1 DRP2 SMARCA4 RAP1GAP NPC1L1 PCK1 BRAF MYCBP NGFR TGFB1I1 CD40LG SCD SIRT2 PPARD CCND1 PYGO2 MECP2 PTPN3 HGF PSIP1 APOA1 NPFF FGF4 NR1I3 SELENOS LPL SIRT1 EIF2B5 STAT5A MMP2 NME1 HNF1A ATG5 ZBTB17 CBX4 CST5 CAV1 AURKB CHUK MCM4 HAVCR1 GAST FGB DNAJB6 MBD1 CREBBP FOXK2 IGFBP3 RNF2 S100A6 PLEKHA2 GSTT1 DMAP1 ING2 NR1H2 MARCHF2 MCM8 PLIN1 TIFA PRNP GTF2H4 PARP1 CFB EPOR FOXO1 SAV1 ELK1 BAG3 PNPLA2 C9orf72 XIAP PPM1D BACH1 INHA LGALS3 TWIST1 TDG NFYA MAP2K2 STXBP3 DYSF ALKBH3 LAMTOR5 SCP2 TGFB3 MAP1LC3B ZNF106 ARHGEF7 APBB1 NPC1 CBX3 CHCHD10 THRB NFATC1 SH3GLB1 OGA AKT1 ID1 MAPT IAPP ESRRA TFCP2 POLR3G DYRK1A ACKR1 FZR1 AR NFKBIA FOXM1 COMMD1 CLPP SPHK1 OLR1 IKBKE RUVBL2 GAPDH IL6 IL17A JAG2 CSNK2A1 RBP7 BAP1 IDH1 ADORA2A PDCD1 TFE3 NONO STAT3 NTSR2 CRHR1 CALR COPS6 KAT2B PLIN5 TIMP2 NOL3 EGFR RBFOX2 SYVN1 LTF RBM25 ERN1 WFDC1 AHR NR1D1 PIAS3 HSD17B4 SNX6 DMP1 STOX1 EGLN1 MBD2 EIF2A APBB3 ATM RXRB SREBF1 HNF4A UPP1 PRKAA1 ALOX5 RECQL4 PSMD10 BTRC ADIPOQ VEGFA RARB SBDS ITGA3 HIF1A CSF2 EIF4A3 HDAC4 SHOX FUT8 TP73 ATF2 EDN1 GLI2 CTSG SPP1 PDIA6 TNFRSF17 SCAP LYL1 CHEK2 IRF2 TNFSF13 EHF RNPS1 SKP2 SIX6 FOXL1 COL4A1 A2M EP300 NR0B2 H2AX NUBPL LIN9 ACSL4
